Source: Rummagene, which extracts columns of genes from supplementary tables. Genes are given as human symbols even where the study used another organism, and not in the table's order.

Genes (23): CLDN1, CLDN10, CLDN11, CLDN12, CLDN14, CLDN15, CLDN16, CLDN17, CLDN18, CLDN19, CLDN2, CLDN20, CLDN22, CLDN23, CLDN24, CLDN25, CLDN3, CLDN4, CLDN5, CLDN6, CLDN7, CLDN8, CLDN9
Column: bm-36-1-010501.nxml-Table_1-Claudin

Paper: PMC12701664
